Paper: PMC7451045
Source: Rummagene, which extracts columns of genes from supplementary tables. Genes are given as human symbols even where the study used another organism, and not in the table's order.

Column: NIHMS1541546-supplement-2.xlsx-Whole_RNAseq_DE_genes_FDR_2-Supplementary_Table_2_DE_genes_by_diagnosis_with_FDR_0_2
Caption: whole transcriptome RNA-seq on hiPSC-NPCs and 6-week hiPSC-neurons from two-to-three hiPSC clones per individual (**Supplementary Table 1**)
Genes (91): CHL1 ABHD17C JUP NMRAL1 NBEA ZNF578 ZNG1A RHOH MEX3D QKI ZNF208 FABP3 FLYWCH1 PIAS2 SMARCAL1 OTX1 UBE2T NUDT19 ZNF418 PITPNC1 FANCA EXTL2 ITGB8 KANSL3 IRAK1BP1 FRRS1 ZNF154 CNNM4 C6orf120 CCDC152 SPATA6L KCTD7 P3H3 TAF1B SP5 XRCC3 WNT8B FAM86B1 TPRG1L CTSO PASK TIMELESS SLC25A42 HLA-A PAXX GTF2H2 CITED1 PKIB SDC1 PCSK9 RASGRP3 XRRA1 RUBCNL WDR11 F2RL1 TOM1L1 PHACTR3 ACSS2 H4C16 GALC ALPL NPIPA5 PITPNM1 RSPO2 SLC35F2 NPIPB2 CNTNAP3B CABLES2 MAGEH1 KIF22 CYP4V2 CHST9 NTRK2 SULF1 ZNF726 MIIP BCORL1 SLC12A2 RADIL SAP130 ZNF560 CCZ1 ZNF492 TMEM80 LRP2BP TMEM132C B4GALNT4 PNPLA4 NOTCH2 TMEM64 SOX30

Column: NIHMS1541546-supplement-2.xlsx-Whole_RNAseq_DE_genes_FDR_2-Unnamed_8
Caption: whole transcriptome RNA-seq on hiPSC-NPCs and 6-week hiPSC-neurons from two-to-three hiPSC clones per individual (**Supplementary Table 1**)
Genes (97): RSPO2 KANSL3 ZNG1A MIIP ITGB8 SAP130 SDC1 CITED1 PKIB CYP4V2 P3H3 ALPL KCTD7 PAXX NOTCH2 SP5 FLYWCH1 TPRG1L CTSO ZNF578 HLA-A ZNF560 CCZ1 TMEM64 JUP RASGRP3 H4C13 FRRS1 ZNF726 NTRK2 NPIPA5 CABLES2 NMRAL1 TIMELESS CNNM4 PIAS2 OTX1 IRAK1BP1 CNTNAP3B H4C16 NPIPB2 SOX30 ACSS2 H2BC14 TOM1L1 NUDT19 SMARCAL1 WDR11 GALC FANCA F2RL1 SLC12A2 RUBCNL ZNF208 EXTL2 SLC35F2 RADIL CHL1 SPATA6L FABP3 XRCC3 SULF1 TMEM80 WNT8B MEX3D PASK CHST9 FAM86B1 UBE2T MAGEH1 GTF2H2 LRP2BP BCORL1 H3C11 ZNF154 ABHD17C ZNF418 QKI TAF1B B4GALNT4 KIF22 PITPNM1 H2AC14 ZNF280B NBEA PHACTR3 RHOH SLC25A42 TMEM132C PNPLA4 C6orf120 H3C1 XRRA1 PITPNC1 ZNF492 CCDC152 PCSK9

Column: NIHMS1541546-supplement-2.xlsx-Whole_RNAseq_DE_genes_FDR_2-Unnamed_9
Caption: whole transcriptome RNA-seq on hiPSC-NPCs and 6-week hiPSC-neurons from two-to-three hiPSC clones per individual (**Supplementary Table 1**)
Genes (96): KANSL3 CTSO F2RL1 IRAK1BP1 ACSS2 XRCC3 H2AC14 PITPNC1 H2BC14 TMEM132C SP5 SDC1 CITED1 PIAS2 CABLES2 ZNF578 NBEA TAF1B KIF22 NOTCH2 C6orf120 RADIL P3H3 SMARCAL1 GALC RASGRP3 H3C1 SLC35F2 NTRK2 CCZ1 TMEM64 PHACTR3 SOX30 NUDT19 BCORL1 ABHD17C PKIB FAM86B1 GTF2H2 NPIPA5 WNT8B PNPLA4 TPRG1L KCTD7 ZNG1A FABP3 ZNF726 CNNM4 PASK RHOH ZNF154 EXTL2 HLA-A H3C11 PAXX PITPNM1 PCSK9 OTX1 ZNF208 ZNF418 FLYWCH1 H4C16 CHL1 XRRA1 RUBCNL ALPL SAP130 ITGB8 CCDC152 ZNF492 MIIP TMEM80 QKI ZNF560 H4C13 WDR11 JUP CNTNAP3B RSPO2 CHST9 UBE2T FRRS1 MEX3D SULF1 CYP4V2 MAGEH1 SPATA6L ZNF280B TIMELESS SLC12A2 FANCA TOM1L1 NMRAL1 LRP2BP SLC25A42 B4GALNT4

Column: NIHMS1541546-supplement-2.xlsx-NPC_DE_genes_FDR_0_2-Supplementary_Table_3_DE_genes_in_NPCs_alone_by_diagnosis_with_FDR_0_2
Caption: whole transcriptome RNA-seq on hiPSC-NPCs and 6-week hiPSC-neurons from two-to-three hiPSC clones per individual (**Supplementary Table 1**)
Genes (172): TMEM64 SLC15A2 NELL2 HLA-A SMYD4 KANSL3 CTH NT5M SLC12A2 SMARCAL1 BEX1 ABCA1 RETREG1 CNNM4 PITPNC1 XRRA1 GALC GABPB2 CABP7 MAGEL2 ANKRD27 KCNA2 PKIB ENTREP3 RADIL IQUB CTSO ZNF492 FBF1 YEATS2 SYTL2 NCKIPSD TOX QKI PIAS2 CEBPZOS BCORL1 ST3GAL5 HOOK2 ITGB3 NR4A3 FLYWCH1 OTULINL SH3GL2 ADD2 FDPS PPP1R14C HOXC5 NCOA1 GASK1B TSPAN10 JAM2 PASK TAFA4 NTRK2 ZNF385D PHACTR3 THAP8 EGF KCNQ3 SLC25A42 RSPO2 B3GAT2 AXIN2 TOM1L1 SORBS1 EFNA2 MIIP CERK DDX3X SEMA6D PCSK9 CYP2R1 RUBCNL CBS VEGFC ZFYVE19 SERPINB8 RGS8 UNKL F2RL1 SP5 CDAN1 OTX1 H4C16 OCIAD1 HERC6 IRAK1BP1 KCNMA1 MFSD6 KCTD7 COBL ANKRD13D PLEKHH3 RASSF7 H3-3B NPPA STUM KCNIP3 SLC4A4 CNTNAP3B ZNF208 PNPLA4 ZNG1A SUSD4 LPL LGI1 PAPPA RAMP1 MAB21L2 UBE2QL1 RAB33A FBXO16 MMAB GPR155 RHOH DTNA C9orf40 SPATA6L SPIRE2 SDC1 CHL1 ZNF785 CCZ1B SYT11 CNTNAP1 ADCK2 MAGEH1 RASGRP3 TUFT1 C6orf52 ENTREP1 GTF2H2 ZNF101 SREBF1 JUP LRCH4 RSPO1 SLC29A2 LPIN1 BCAN ULBP2 NUDT19 LPCAT4 ZYG11A ST8SIA5 NBEA ZNF154 LHFPL3 GDF7 DPP8 FGF1 ATP8B2 AARS1 ST6GAL1 FCHSD1 MOXD1 GOT1 SOX30 TLE4 TAF1B SETD7 ALPK3 PRKN DTD2 FAM86B1 RAB9A INPP5E MTRFR GRK2 ARHGEF28 ZNF726

Column: NIHMS1541546-supplement-2.xlsx-NPC_DE_genes_FDR_0_2-Unnamed_8
Caption: whole transcriptome RNA-seq on hiPSC-NPCs and 6-week hiPSC-neurons from two-to-three hiPSC clones per individual (**Supplementary Table 1**)
Genes (175): SLC4A4 MIIP GABPB2 FAM86B1 KCNIP3 CBS ST6GAL1 DDX3X ATP8B2 MAB21L2 PNPLA4 SH3GL2 PASK VEGFC ZYG11A PLEKHH3 ENTREP3 GRK2 STUM SUSD4 UBE2QL1 TUFT1 MOXD1 XRRA1 PKIB MFSD6 ST3GAL5 GALC SPATA6L AARS1 IQUB KCTD7 GDF7 CABP7 NUDT19 OTULINL RSPO1 FGF1 NR4A3 LPL AXIN2 CNTNAP3B FBXO16 DTD2 MTRFR CDAN1 HLA-A HERC6 SLC15A2 OCIAD1 ULBP2 KCNA2 ZNF785 HOOK2 FBF1 LRCH4 YEATS2 MMAB NCOA1 PHACTR3 ANKRD13D SREBF1 IRAK1BP1 H4C16 ZNF154 MAGEL2 H3C11 H2AC14 ZNF385D LPCAT4 H3-3B SORBS1 CTSO CEBPZOS GASK1B TSPAN10 RADIL NCKIPSD C9orf40 FCHSD1 PIAS2 EFNA2 RAMP1 DTNA EGF SLC25A42 RAB33A NPPA CERK COBL SLC12A2 ABCA1 ST8SIA5 SYT11 THAP8 NTRK2 H2BC14 SMARCAL1 FLYWCH1 ZNF208 SOX30 LHFPL3 ENTREP1 HOXC5 RGS8 ZNG1A SERPINB8 TLE4 INPP5E SYTL2 ZNF101 TAFA4 RETREG1 ADCK2 MAGEH1 SP5 SDC1 RASGRP3 CYP2R1 TAF1B PITPNC1 FDPS PPP1R14C PAPPA TOM1L1 LPIN1 NELL2 CTH CNNM4 PCSK9 LGI1 BEX1 RSPO2 SMYD4 ZFYVE19 BCORL1 BCAN PRKN GTF2H2 ANKRD27 SEMA6D CNTNAP1 ADD2 B3GAT2 ALPK3 TMEM64 JUP JAM2 RAB9A ZNF492 ARHGEF28 SPIRE2 C6orf52 NBEA ITGB3 OTX1 RASSF7 UNKL SLC29A2 F2RL1 KCNQ3 DPP8 KANSL3 GPR155 KCNMA1 QKI ZNF726 TOX CHL1 RUBCNL CCZ1B GOT1 SETD7 RHOH NT5M

Column: NIHMS1541546-supplement-2.xlsx-DE_Genes_Cluster_4-Supplementary_Table_15_DE_genes_in_NRXN1_-_hiPSC-neurons_in_cluster_4
Caption: whole transcriptome RNA-seq on hiPSC-NPCs and 6-week hiPSC-neurons from two-to-three hiPSC clones per individual (**Supplementary Table 1**)
Genes (242): IFITM3 ZFHX4 CEP170 ESRRG SPARC G3BP2 ACAT2 RBFOX3 CHL1 ACTB PRTFDC1 FBLN5 ATP5MGL EEF1G NKAIN3 CLIC1 COL4A2 KLF6 CRYBB2 TAGLN2 METRN RACK1 APC FGFBP2 HOXA9 AKAP12 CRYAB RPRML CLASP2 COL6A2 SP9 GABARAP TUBB6 IGFBP5 DCN FBXO32 EN1 LRRTM2 FILIP1 SCRG1 FGFBP3 ID3 SEZ6L2 HMGB2 PDE10A GATA3 LMO1 HES6 NR2F1 NEGR1 HOXB2 ACTL6B ANKRD45 NBPF20 IGFBP4 CITED2 SERINC1 SNAP25 PRDX6 SNCA IRX2 ZNF738 MTLN EIF5A OLFM1 LGALS1 COL6A1 TPM2 LMO3 SNCG NXPH2 PSAP DLK1 IRX5 MYL6B BHLHE22 TAC1 HOXA10 COL1A2 VSNL1 RNF145 GABRB3 PGAM1 PCBP2 SERF2 ARF5 NR2F2 PHACTR3 TH COL3A1 TPM1 LMNA DPPA4 B2M PAX6 TPBG CALD1 HOPX RPRM SLC8A1 PCP4 GNG11 CYP26B1 ACTC1 LRRC61 VCAN STXBP6 GSN TMEM258 NPC2 TESC DACH1 TTYH1 ZNF106 BCKDHB UBA52 TMOD2 FEV NRGN SPATS2L CRABP2 SHOX2 NBEAL1 MAB21L1 IRX3 VSTM2A FOXP2 MEIS2 SYT4 TENT5A DNAJC12 APOE VGLL3 HOXA7 MYL5 RCAN1 CACNA2D1 COL1A1 COPE EFNA3 MESP1 MAPRE3 ZIC1 CST3 RTN1 PPP1R1A FIGN REV3L DPYSL3 IGF2 ANKS1B TIMP1 MAGEH1 SCN3B RCAN2 GNAS CCDC80 RELN CALB2 ARHGAP29 HSPB1 CENPF ARHGAP24 TCF7L2 CRYBA2 SOX11 NREP HOXB8 JUN NRXN1 ECEL1 ZNF503 HOXB6 CLU MDK WDR18 TMEFF2 MYL11 TPT1 NAP1L5 FKBP8 BANF1 LY6H PCBD1 NKX6-1 TFAP2B IFI6 APLP2 CRABP1 LUM CD24 FSTL5 HOXB9 HOXB7 TNNT1 DSG3 PHYHIPL OLFM2 SDC2 ABCA8 PCDH10 RAB3C S100A11 FABP7 PLPPR3 TUBB2A CEBPD ITGB1BP1 FOXP1 COL4A1 EIF5AL1 CHCHD2 NMNAT2 NES TFPI2 SPRY1 FAM184B MYT1L EMC10 DUSP26 FRMD4B PTGDS TCEAL7 TAGLN3 SV2C PTPRD SV2A MEF2C ROBO2 CD63 LAMP5 TUBB3 MPPED2 FERMT2 H1-10 PMP22 FNBP1L INA PTN ARPP21 ARID5B PLPPR1
